Source: Rummagene, which extracts columns of genes from supplementary tables. Genes are given as human symbols even where the study used another organism, and not in the table's order.

Genes (10): CBLN2 CCT6B CYP7B1 FAM135B FGFR2 OTUD7A PLD5 PRIMA1 SCHIP1 TENM3
Column: 41525_2025_504_MOESM1_ESM.pdf-0-Unnamed_21

Genes (38): BARHL2 DIPK1A EIPR1 EPHB2 ESRRG FAM110C FLAD1 GLIS1 HIVEP3 ITPKB LBH LRRC38 METTL25B MYCN NFIA NUAK2 OTUD7B PBX1 PEX14 PKN2 PLCH2 PRMT6 PRRX1 PTPRC RERE RGS18 RPS6KC1 SNX17 SRGAP2 SYT14 SZT2 TAFA3 TGFB2 TOR1AIP2 TRABD2B TRIT1 VWA5B1 ZP4
Column: 41525_2025_504_MOESM1_ESM.pdf-10-Unnamed_2

Genes (36): ABCG8 ACVR2A ANKRD28 ARL6IP6 ASB3 B3GNT7 BAZ2B BCL11A CMC1 CNTNAP5 COL4A3 CREB1 CRTAP CTNNA2 DOCK3 DYNC1I2 EIF1B EPAS1 FBXO11 GPD2 HNRNPA3 IFT54 ITGA4 LRRC2 LRRN1 NR1D2 RBMS3 SCN2A SLC4A5 SLC6A1 SLC8A1 TKT XK YIPF4 ZEB2 ZNF142
Column: 41525_2025_504_MOESM1_ESM.pdf-11-Unnamed_2

Genes (36): ABHD6 ADCY5 ADGRL3 ANXA3 BANK1 BEND4 CADM2 CD47 CPOX CPZ DNAJC13 ERC2 EVC FAM13A FHIT FNDC3B FOXP1 GNPDA2 HRG IGSF11 KLF15 LCORL MYOZ2 PCDH7 PIK3R4 PPARGC1A PPP4R2 ROBO1 SLC10A6 TAFA4 THOC7 TSC22D2 XK ZBTB38 ZIC1 ZMAT3
Column: 41525_2025_504_MOESM1_ESM.pdf-12-Unnamed_2

Genes (36): ADTRP BICRAL BOD1 C6 CARMIL1 CDKAL1 CTNND2 CWC27 CXXC5 DRD1 EBF1 ELOVL7 EMB EPB41L4A FBN2 FGF10 FST GALNT7 HHIP IL4 LY86 MAP1B MAP3K1 MAS1L MTX3 PAM PCDH18 RNF150 TENM3 TFAP2D TLL1 TMEM161B XK YIPF5 ZNF354B ZNF608
Column: 41525_2025_504_MOESM1_ESM.pdf-13-Unnamed_2

Genes (36): AGR3 AUTS2 C1GALT1 CALN1 CAV2 CLVS2 COBL DOCK4 EEPD1 FERD3L FRK GLI3 GPR37 GRM3 GTF3C6 LAMA2 MAD1L1 MAGI2 MTHFD1L NOD1 OGFRL1 OR2AE1 PCLO PDK4 PKD1L1 POU6F2 PRDM13 PRSS35 QKI SEMA3A SGK1 SYTL3 TENT5A THSD7A UTRN XK
Column: 41525_2025_504_MOESM1_ESM.pdf-14-Unnamed_2

Genes (36): ADAMTSL1 ANGPT1 ASAP1 CLU CNGB3 CREB3L2 CSMD1 DENND3 DLC1 DOK2 FXN GCC1 GLIS3 IDNK LYN MKLN1 MMP16 NCOA2 PI15 PRAG1 PRSS3 PTPRN2 RDH10 SDC2 SEMA4D SLC24A2 SNTB1 ST18 TDRD7 TGFBR1 TMC1 TOX TYRP1 WDR86 XK ZMAT4
Column: 41525_2025_504_MOESM1_ESM.pdf-15-Unnamed_3

Genes (38): ANAPC16 ANK3 ANKRD1 ANXA8 API5 BMPR1A CHST1 CTBP2 DDB2 ERLIN1 EXOC6 GHITM IGSF22 KCNA4 KCNMA1 LHX3 LRRC4C METTL15 MOB2 NEBL PALM2AKAP2 PHF19 PHRF1 PLEKHA1 RAB18 RGS3 RNLS RXRA SCAI SPON1 TFAM TMEM72 TRUB1 VCL VTI1A XK XPNPEP1 ZNF462
Column: 41525_2025_504_MOESM1_ESM.pdf-16-Unnamed_2

Genes (38): A2ML1 ANKRD42 APOC3 ARID2 CBX5 CCND1 CKAP4 COQ5 CUL5 DCN DENND5B ETS1 FAR2 FAT3 GNB3 GPR19 GRAMD1B GRIA4 GXYLT1 ITPR2 KCNA6 KDM4E KSR2 NTM NTN4 NUP37 P2RY6 PDE3A PTPRR RPS6KB2 SLC15A3 SLC25A45 SLC6A13 ST3GAL4 ST8SIA1 TMEM119 XK YBX3
Column: 41525_2025_504_MOESM1_ESM.pdf-17-Unnamed_2

Genes (33): AKAP6 ANKLE2 ANKRD10 BMP4 DPF3 FLT1 GLRX5 GPC6 GPHB5 HS6ST3 KATNAL1 KLF12 LATS2 LRFN5 NEDD8-MDP1 OCA2 OTX2 PCDH9 PPM1A RIMBP2 RPGRIP1 SAV1 SETDB2 SLC15A1 TMEM229B TRIP11 TRPM1 TSC22D1 TTC8 WDR25 XK ZNF664 ZNF839
Column: 41525_2025_504_MOESM1_ESM.pdf-18-Unnamed_2

Genes (38): AKAP13 ARHGAP27 ATP2A3 AXIN1 B4GALNT2 BAHD1 BCAS3 CHRNA3 COX10 FBN1 GOLGA8B GRIN2A GSG1L IGF1R IRX5 LCTL LOXL1 MAF MAP1LC3B MARVELD3 MCTP2 MEX3B MYO1D NEDD4 NLGN2 NOG PEAK1 RBFOX1 RORA RPS15A SHISA6 SLC9A5 SLCO3A1 STAC2 TPM1 USP50 WWOX XK
Column: 41525_2025_504_MOESM1_ESM.pdf-19-Unnamed_3

Genes (34): ANO8 AXIN2 BMP2 BPTF CCDC9 CDH2 CELF4 CHMP4B CNDP2 DYM DZANK1 FBN3 GDF5 KCNH6 L3MBTL4 LZTS3 MGAT5B NECTIN2 NFATC1 NKX2-2 PIAS4 PLPP2 RASSF2 RFXANK SETBP1 STK35 TCF4 TOP1 TSHZ3 UPK1A VSX1 XK ZNF516 ZNF793
Column: 41525_2025_504_MOESM1_ESM.pdf-20-Unnamed_2

Genes (17): ASCC2 BHLHE23 BPIFC CACNA1I CARD10 DSCAM ERG GRIK1 HSF2BP MN1 NRIP1 PCBP3 PHACTR3 RUNX1 TFAP2C TOX2 WNT7B
Column: 41525_2025_504_MOESM1_ESM.pdf-21-Unnamed_3

Paper: PMC12102314
